Paper: PMC7506144
Source: Rummagene, which extracts columns of genes from supplementary tables. Genes are given as human symbols even where the study used another organism, and not in the table's order.

Column: v1.xml-Table_1-Gene
Genes (23): POLR3A, SCP2, PEX1, EARS2, RNASET2, EIF2B1, FUCA1, ASPA, DARS1, HEPACAM, ARSA, ADAR, ACOX1, ALDH3A2, GJC2, CSF1R, CYP27A1, GBE1, GJA1, HSD17B4, CLCN2, GALC, SLC17A5
